Paper: PMC12959843
Source: Rummagene, which extracts columns of genes from supplementary tables. Genes are given as human symbols even where the study used another organism, and not in the table's order.

Column: v1.xml-Table_4-Gene_s
Genes (14): ABCA4, ABCC6, PROM1, OAT, CDHR1, CYP4V2, PNPLA6, CHM, CERKL, PRPH2, BEST1, CDH3, C1QTNF5, RCBTB1
